Gene lists read by software from the paper's tables and supplementary files (Rummagene). Names were converted to human gene symbols, whatever the organism studied; row order is not kept.

Genes (7): ATP2B1 CEP290 DUSP6 KITLG MGAT4C POC1B TMTC3
Column: 2007.nxml--Gene_ID
Caption: Of these, high FST windows lie in only 6 protein-coding regions across 6 scaffolds (**Table 4**)  - Genes within scaffold GL429776 with windows possessing FST values >= 0.05 when comparing PA and NY samples Post-WNSMGAT4CCEP290ATP2B1KITLGPOC1BTMTC3GeneID:111824954CUNH12orf50GeneID:111824948GeneID:111824949CUNH12orf29DUSP6GeneID:111824955

Paper: PMC7263666
